Paper: PMC10801940
Gene lists read by software from the paper's tables and supplementary files (Rummagene). Names were converted to human gene symbols, whatever the organism studied; row order is not kept.

Column: 12944_2024_2017_MOESM2_ESM.xlsx-LMAGs-AACS
Genes (772): ABCA1, ABCB11, ABCB4, ABCC1, ABCC3, ABCD1, ABHD3, ABHD4, ABHD5, ACAA1, ACAA2, ACACA, ACACB, ACAD10, ACAD11, ACADL, ACADM, ACADS, ACADVL, ACAT1, ACAT2, ACBD4, ACBD5, ACBD6, ACBD7, ACER1, ACER2, ACER3, ACHE, ACLY, ACOT1, ACOT11, ACOT12, ACOT13, ACOT2, ACOT4, ACOT6, ACOT7, ACOT8, ACOT9, ACOX1, ACOX2, ACOX3, ACOXL, ACP6, ACSBG1, ACSBG2, ACSF2, ACSF3, ACSL1, ACSL3, ACSL4, ACSL5, ACSL6, ACSM3, ACSM6, ACSS3, ADIPOQ, ADIRF, ADPRM, AGK, AGMO, AGPAT1, AGPAT2, AGPAT3, AGPAT4, AGPAT5, AGPS, AGT, AHR, AHRR, AKR1B1, AKR1B15, AKR1C1, AKR1C2, AKR1C3, AKR1C4, AKR1D1, ALAS1, ALB, ALDH3A2, ALDH3B1, ALDH3B2, ALOX12, ALOX12B, ALOX15, ALOX15B, ALOX5, ALOX5AP, ALOXE3, ALPI, AMACR, ANGPTL4, ANKRD1, APOA1, APOA2, APOA5, ARF1, ARF3, ARNT, ARNT2, ARSA, ARSB, ARSD, ARSF, ARSG, ARSH, ARSI, ARSJ, ARSK, ARSL, ARV1, ASAH1, ASAH2, AWAT1, AWAT2, B3GALNT1, B4GALNT1, BAAT, BCHE, BDH1, BDH2, BMAL1, BMX, CARM1, CAV1, CBR1, CBR4, CCNC, CCND3, CD36, CDIPT, CDK19, CDK4, CDK8, CDS1, CDS2, CEBPA, CEBPB, CEBPD, CEPT1, CERK, CERS1, CERS2, CERS3, CERS4, CERS5, CERS6, CERT1, CGA, CH25H, CHAT, CHD9, CHKA, CHKB, CHPT1, CIDEA, CIDEC, CLOCK, CPNE1, CPNE3, CPNE6, CPNE7, CPT1A, CPT1B, CPT2, CPTP, CRAT, CREBBP, CRLS1, CROT, CSNK1G2, CSNK2A1, CSNK2A2, CSNK2B, CTSA, CUBN, CYP11A1, CYP11B1, CYP11B2, CYP17A1, CYP19A1, CYP1A1, CYP1A2, CYP1B1, CYP21A2, CYP24A1, CYP27A1, CYP27B1, CYP2C19, CYP2C8, CYP2C9, CYP2D6, CYP2E1, CYP2J2, CYP2R1, CYP2U1, CYP39A1, CYP3A4, CYP46A1, CYP4A11, CYP4A22, CYP4B1, CYP4F11, CYP4F2, CYP4F22, CYP4F3, CYP4F8, CYP51A1, CYP7A1, CYP7B1, CYP8B1, DBI, DDHD1, DDHD2, DECR1, DECR2, DEGS1, DEGS2, DGAT1, DGAT2, DGAT2L6, DGKA, DGKB, DGKD, DGKE, DGKG, DGKH, DGKI, DGKQ, DGKZ, DHCR24, DHCR7, DHRS7B, DPEP1, DPEP2, DPEP3, EBF1, EBP, ECHS1, ECI1, ECI2, EGR2, EHHADH, ELOVL1, ELOVL2, ELOVL3, ELOVL4, ELOVL5, ELOVL6, ELOVL7, ENPP6, ENPP7, EP300, EPHX2, ESRRA, ESYT1, ESYT2, ESYT3, ETNK1, ETNK2, ETNPPL, FA2H, FAAH, FAAH2, FABP1, FABP12, FABP2, FABP3, FABP4, FABP5, FABP6, FABP7, FABP9, FADS1, FADS2, FAM120B, FAR1, FAR2, FASN, FDFT1, FDPS, FDX1, FDX2, FDXR, FHL2, FIG4, FITM1, FITM2, G0S2, GALC, GBA1, GBA2, GC, GDE1, GDPD1, GDPD3, GDPD5, GGPS1, GGT1, GGT5, GK, GK2, GLA, GLB1, GLB1L, GLIPR1, GLTP, GM2A, GNPAT, GPAM, GPAT2, GPAT4, GPCPD1, GPD1, GPD1L, GPD2, GPS2, GPX1, GPX2, GPX4, GRHL1, GSTM4, HACD2, HACD3, HACD4, HACL1, HADH, HADHA, HADHB, HAO2, HDAC3, HELZ2, HEXA, HEXB, HILPDA, HMGCL, HMGCLL1, HMGCR, HMGCS1, HMGCS2, HPGD, HPGDS, HSD11B1, HSD11B2, HSD17B1, HSD17B11, HSD17B12, HSD17B13, HSD17B14, HSD17B2, HSD17B3, HSD17B4, HSD17B7, HSD17B8, HSD3B1, HSD3B2, HSD3B7, HTD2, IDI1, IDI2, INPP4A, INPP4B, INPP5D, INPP5E, INPP5F, INPP5J, INPP5K, INPPL1, INSIG1, INSIG2, JMJD7-PLA2G4B, KDSR, KLF4, KLF5, KPNB1, LBR, LCAT, LCLAT1, LEP, LGMN, LHB, LIPE, LIPH, LIPI, LPCAT1, LPCAT2, LPCAT3, LPCAT4, LPGAT1, LPIN1, LPIN2, LPIN3, LPL, LRP2, LSS, LTA4H, LTC4S, LYPLA1, LYPLA2, MAPKAPK2, MBOAT1, MBOAT2, MBOAT7, MBTPS1, MBTPS2, MCAT, MCEE, ME1, MECR, MED1, MED10, MED11, MED12, MED13, MED13L, MED14, MED15, MED16, MED17, MED18, MED19, MED20, MED21, MED22, MED23, MED24, MED25, MED26, MED27, MED28, MED29, MED30, MED31, MED4, MED6, MED7, MED8, MED9, MFSD2A, MGLL, MID1IP1, MIGA1, MIGA2, MLYCD, MMAA, MMUT, MOGAT1, MOGAT2, MOGAT3, MORC2, MSMO1, MTF1, MTM1, MTMR1, MTMR10, MTMR12, MTMR14, MTMR2, MTMR3, MTMR4, MTMR6, MTMR7, MTMR8, MTMR9, MVD, MVK, NCOA1, NCOA2, NCOA3, NCOA6, NCOR1, NCOR2, NDUFAB1, NEU1, NEU2, NEU3, NEU4, NFKB1, NFYA, NFYB, NFYC, NPAS2, NR1D1, NR1H2, NR1H3, NR1H4, NR2F2, NRF1, NSDHL, NUDT19, OCRL, OLAH, ORMDL1, ORMDL2, ORMDL3, OSBP, OSBPL10, OSBPL1A, OSBPL2, OSBPL3, OSBPL5, OSBPL6, OSBPL7, OSBPL8, OSBPL9, OXCT1, OXCT2, PCCA, PCCB, PCK1, PCTP, PCYT1A, PCYT1B, PCYT2, PECR, PEMT, PEX11A, PGS1, PHOSPHO1, PHYH, PI4K2A, PI4K2B, PI4KA, PI4KB, PIAS4, PIK3C2A, PIK3C2B, PIK3C2G, PIK3C3, PIK3CA, PIK3CB, PIK3CD, PIK3CG, PIK3R1, PIK3R2, PIK3R3, PIK3R4, PIK3R5, PIK3R6, PIKFYVE, PIP4K2A, PIP4K2B, PIP4K2C, PIP4P1, PIP5K1A, PIP5K1B, PIP5K1C, PISD, PITPNB, PITPNM1, PITPNM2, PITPNM3, PLA1A, PLA2G10, PLA2G12A, PLA2G12B, PLA2G15, PLA2G1B, PLA2G2A, PLA2G2C, PLA2G2D, PLA2G2E, PLA2G2F, PLA2G3, PLA2G4A, PLA2G4B, PLA2G4C, PLA2G4D, PLA2G4E, PLA2G4F, PLA2G5, PLA2G6, PLA2R1, PLAAT1, PLAAT2, PLAAT3, PLAAT4, PLAAT5, PLB1, PLBD1, PLD1, PLD2, PLD3, PLD4, PLD6, PLEKHA1, PLEKHA2, PLEKHA3, PLEKHA4, PLEKHA5, PLEKHA6, PLEKHA8, PLIN1, PLIN2, PLIN3, PLPP1, PLPP2, PLPP3, PLPP6, PMVK, PNPLA2, PNPLA3, PNPLA4, PNPLA5, PNPLA6, PNPLA7, PNPLA8, POMC, PON1, PON2, PON3, PPARA, PPARD, PPARG, PPARGC1A, PPARGC1B, PPM1L, PPP1CA, PPP1CB, PPP1CC, PPT1, PPT2, PRKAA2, PRKAB2, PRKACA, PRKACB, PRKACG, PRKAG2, PRKD1, PRKD2, PRKD3, PRXL2B, PSAP, PTDSS1, PTDSS2, PTEN, PTGDS, PTGES, PTGES2, PTGES3, PTGIS, PTGR1, PTGR2, PTGS1, PTGS2, PTPMT1, PTPN13, RAB14, RAB4A, RAB5A, RAN, RELA, RGL1, RORA, RUFY1, RXRA, RXRB, SACM1L, SAMD8, SAR1B, SBF1, SBF2, SC5D, SCAP, SCD, SCD5, SCP2, SEC23A, SEC24A, SEC24B, SEC24C, SEC24D, SELENOI, SGMS1, SGMS2, SGPL1, SGPP1, SGPP2, SIN3A, SIN3B, SLC10A1, SLC10A2, SLC22A5, SLC25A1, SLC25A17, SLC25A20, SLC27A1, SLC27A2, SLC27A3, SLC27A5, SLC2A4, SLC44A1, SLC44A2, SLC44A3, SLC44A4, SLC44A5, SLCO1A2, SLCO1B1, SLCO1B3, SMARCD3, SMPD1, SMPD2, SMPD3, SMPD4, SP1, SPHK1, SPHK2, SPTLC1, SPTLC2, SPTLC3, SPTSSA, SPTSSB, SQLE, SRD5A1, SRD5A2, SRD5A3, SREBF1, SREBF2, STAR, STARD10, STARD3, STARD3NL, STARD4, STARD5, STARD6, STARD7, STS, SULT2A1, SUMF1, SUMF2, SUMO2, SYNJ1, SYNJ2, TBL1X, TBL1XR1, TBXAS1, TECR, TECRL, TGFB1, TGS1, THEM4, THEM5, THRAP3, THRSP, TIAM2, TIPE1, TIPE2, TIPE3, TM7SF2, TMEM86B, TNF, TNFAIP8, TNFRSF21, TPTE, TPTE2, TRIB3, TSPO, TSPOAP1, TXNRD1, UBE2I, UGCG, UGT1A9, UGT8, VAC14, VAPA, VAPB, VDR, WNT1, WNT10B, ZNF467, ZNF638

Column: 12944_2024_2017_MOESM3_ESM.xlsx-Sheet1-AACS
Genes (521): ABCA1, ABCB4, ABCC3, ABCD1, ABHD4, ABHD5, ACAA1, ACAA2, ACACA, ACACB, ACAD10, ACADL, ACADM, ACAT2, ACBD4, ACBD5, ACBD6, ACER1, ACHE, ACLY, ACOT11, ACOT12, ACOT4, ACOT7, ACOT8, ACOT9, ACOX1, ACOX2, ACOX3, ACOXL, ACSBG2, ACSF3, ACSL1, ACSL3, ACSL4, ACSL5, ACSL6, ACSM3, ACSS3, ADIPOQ, AGK, AGPAT1, AGPAT2, AGPAT3, AGPAT4, AGPAT5, AGPS, AHRR, AKR1B1, AKR1C1, AKR1C3, AKR1C4, AKR1D1, ALAS1, ALB, ALDH3A2, ALDH3B1, ALDH3B2, ALOX12, ALOX12B, ALOX15, ALOX15B, ALOX5, ALOXE3, ALPI, AMACR, ANGPTL4, ANKRD1, APOA1, APOA2, APOA5, ARF1, ARF3, ARNT, ARNT2, ARSA, ARSB, ARSD, ARSF, ARSG, ARSI, ARSJ, ARSK, ASAH1, B3GALNT1, BAAT, BCHE, BDH1, BDH2, BMAL1, BMX, CARM1, CAV1, CCNC, CCND3, CD36, CDIPT, CDK4, CDK8, CEBPA, CEBPB, CEBPD, CEPT1, CERK, CGA, CH25H, CHAT, CHD9, CHKA, CHKB, CHPT1, CIDEA, CIDEC, CLOCK, CPNE1, CPNE3, CPNE6, CPT1A, CPT2, CRAT, CRLS1, CROT, CSNK1G2, CSNK2A1, CSNK2A2, CTSA, CUBN, CYP11A1, CYP11B2, CYP17A1, CYP19A1, CYP1A2, CYP1B1, CYP24A1, CYP27A1, CYP27B1, CYP2C19, CYP2C8, CYP2C9, CYP2E1, CYP2J2, CYP3A4, CYP46A1, CYP4A11, CYP4B1, CYP4F11, CYP4F8, CYP7A1, CYP7B1, CYP8B1, DBI, DDHD1, DDHD2, DECR1, DECR2, DEGS1, DEGS2, DGAT1, DGAT2, DGKA, DGKB, DGKD, DGKE, DGKG, DGKH, DGKI, DGKZ, DHCR24, DHRS7B, DPEP1, DPEP2, DPEP3, EBF1, ECHS1, EGR2, EHHADH, ELOVL2, ELOVL3, ELOVL4, ELOVL6, ELOVL7, ENPP6, ENPP7, EP300, EPHX2, ESRRA, ESYT1, ETNK1, FAAH2, FABP1, FABP2, FABP4, FABP6, FABP7, FAM120B, FAR2, FASN, FDFT1, FHL2, G0S2, GBA2, GC, GDE1, GDPD1, GDPD3, GDPD5, GGPS1, GGT5, GK, GK2, GLA, GLIPR1, GLTP, GNPAT, GPAM, GPD1, GPD1L, GPD2, GPX1, GPX4, GRHL1, GSTM4, HACL1, HADH, HADHA, HAO2, HDAC3, HMGCLL1, HMGCR, HPGDS, HSD17B1, HSD17B11, HSD17B12, HSD17B3, HSD17B4, HSD17B8, HSD3B1, HSD3B2, HSD3B7, IDI1, IDI2, INPP4A, INPP5D, INPP5F, INPPL1, INSIG1, INSIG2, KLF4, KLF5, KPNB1, LBR, LCLAT1, LGMN, LIPE, LIPH, LPCAT1, LPCAT4, LPGAT1, LPIN1, LPIN2, LPIN3, LPL, LRP2, LSS, LTC4S, LYPLA1, LYPLA2, MAPKAPK2, MBOAT2, MBOAT7, MBTPS1, MCAT, MCEE, ME1, MECR, MED10, MED11, MED13, MED13L, MED15, MED16, MED19, MED20, MED22, MED23, MED24, MED26, MED28, MED29, MED30, MED31, MED4, MED6, MED8, MGLL, MID1IP1, MLYCD, MMAA, MOGAT1, MOGAT2, MOGAT3, MTF1, MTM1, MTMR1, MTMR14, MTMR2, MTMR3, MTMR4, MTMR6, MTMR7, MTMR9, MVD, MVK, NCOA1, NCOA2, NCOA3, NCOA6, NCOR2, NEU1, NEU2, NEU3, NFKB1, NFYA, NFYB, NPAS2, NR1H2, NR1H4, NR2F2, NRF1, NSDHL, OCRL, OLAH, ORMDL1, ORMDL2, ORMDL3, OSBP, OSBPL10, OSBPL1A, OSBPL2, OSBPL3, OSBPL6, OSBPL7, OSBPL8, OSBPL9, OXCT2, PCCA, PCCB, PCK1, PCYT1A, PEMT, PEX11A, PHOSPHO1, PHYH, PI4K2A, PI4KB, PIK3C2G, PIK3C3, PIK3CA, PIK3CB, PIK3CD, PIK3CG, PIK3R1, PIK3R2, PIK3R3, PIK3R4, PIK3R5, PIKFYVE, PIP4K2B, PIP4K2C, PIP5K1A, PIP5K1B, PIP5K1C, PITPNM1, PITPNM2, PITPNM3, PLA2G12A, PLA2G15, PLA2G1B, PLA2G2A, PLA2G2E, PLA2G2F, PLA2G3, PLA2G4F, PLA2G6, PLA2R1, PLB1, PLD1, PLD2, PLD3, PLD4, PLEKHA1, PLEKHA4, PLEKHA8, PMVK, PNPLA2, PNPLA3, PNPLA4, PNPLA5, PNPLA7, PNPLA8, POMC, PON1, PON2, PON3, PPARA, PPARD, PPARG, PPARGC1A, PPM1L, PPP1CA, PPP1CC, PPT1, PRKAA2, PRKAB2, PRKACA, PRKACB, PRKD1, PRKD2, PRKD3, PSAP, PTDSS1, PTDSS2, PTEN, PTGDS, PTGES, PTGES3, PTGIS, PTGR1, PTGS1, PTGS2, RAB14, RAN, RELA, RGL1, RORA, RUFY1, RXRA, RXRB, SACM1L, SAR1B, SBF1, SBF2, SCAP, SCD, SCD5, SCP2, SEC24B, SEC24C, SEC24D, SGMS1, SGMS2, SGPL1, SGPP1, SGPP2, SIN3B, SLC10A1, SLC10A2, SLC22A5, SLC25A17, SLC25A20, SLC27A1, SLC27A2, SLC27A3, SLC27A5, SLC2A4, SLC44A1, SLC44A2, SLC44A3, SLC44A4, SLC44A5, SLCO1A2, SLCO1B1, SLCO1B3, SMARCD3, SMPD1, SMPD2, SP1, SPHK1, SPHK2, SPTLC1, SPTLC2, SQLE, SRD5A3, SREBF1, STAR, STARD10, STARD3, STARD4, STARD5, STARD6, STARD7, STS, SULT2A1, SUMF1, SUMF2, SYNJ1, TBL1X, TECR, THEM4, THEM5, THRAP3, TIAM2, TIPE1, TIPE2, TIPE3, TM7SF2, TNF, TNFAIP8, TNFRSF21, TRIB3, TSPO, TXNRD1, UBE2I, UGCG, UGT8, VAC14, VAPA, VAPB, VDR, WNT10B, ZNF467
